Gene lists read by software from the paper's tables and supplementary files (Rummagene). Names were converted to human gene symbols, whatever the organism studied; row order is not kept.

Genes (97): AGBL4 AKAP6 AOPEP ARHGAP10 ARMH3 ASAH1 ATXN1 BEST3 C1orf185 CAMK2D CAND2 CASQ2 CASZ1 CAV1 CDK6 CDKN1A CEP68 COG5 CREB5 CUL4A CYTH1 DGKB DNAH10 DPF3 EPHA3 ERBB4 FBRSL1 FBXO32 FRMD4B GCOM1 GJA5 GNB4 GOPC GOSR2 GTF2I GYPC HAND2 HIP1R IGF1R KCND3 KCNH2 KCNJ5 KCNN2 KDM1B KIF3C LHX3 LRIG1 LRMDA MAPT MBD5 MEX3C MYH7 MYO18B MYOCD NACA NAV2 NEURL1 NKX2-5 NUCKS1 OPN1SW PAK2 PHLDB2 PKP2 PPFIA4 PPP2R3A PSMB7 PTK2 RBM20 REEP3 RPS2 SCMH1 SCN10A SIRT1 SLC35F1 SLC9B1 SLIT3 SMAD7 SNRNP27 SPATS2L SSPN SUN1 SYNE2 SYNPO2L TBX5 THRB TTN TUBA8 UBE4B USP3 UST WDR1 XPO1 XPO7 XXYLT1 ZFHX3 ZNF462 ZPBP2
Column: mmc1.docx-2-Nearest_Gene_s

Paper: PMC11299576
